Source: Rummagene, which extracts columns of genes from supplementary tables. Genes are given as human symbols even where the study used another organism, and not in the table's order.

Genes (946): CR2 OLFML2B KLK8 SORBS1 ABI3BP PCSK9 PDZRN3 AEBP1 NCF2 LGALS4 GPR68 ZCCHC24 PCOLCE2 SLAMF1 NRXN2 PNMA5 ALOX5AP CYS1 BOC FAM78B GATA5 SLC38A4 OLFM4 KLK13 ASPN TLR8 APLP1 SGCD ST3GAL6 ITGA4 LMCD1 FIBIN WIF1 SSC5D IL16 COL9A1 CST7 FBLN2 IL6 PCP4 POU2F2 CYP2C9 PCOLCE COL5A3 CXCR4 KLHL6 NLRP7 HTRA3 PAX5 DKK4 TNFSF8 LILRA5 CHGA ATOH8 ANK2 PSCA FERMT3 SECTM1 ADAMTS2 CXCR3 IL24 CCR1 POPDC2 FOXQ1 ROR2 SPAG17 CTHRC1 VNN2 LCN15 RUNX1T1 CD209 FGF2 PDZK1IP1 CYP1A2 GEM P2RX7 CD180 KANK4 SERPINF1 FXYD6 ANKRD1 FAM20A SHOX2 VCAN SHISA9 MMP3 SEZ6L CD248 C1orf162 MAP1A SIRPB2 ART4 CCR4 AOC2 LY9 CCL4 GAS2 MYOM1 F3 TLR1 RASAL3 CPXM1 CHRD LPL ADAMTS14 PYGM MYBPC1 GLI2 IGFBP5 MEFV COL11A1 FCGR3A CXCL10 IL21R PTGIS RNASE7 RUNX3 MFNG PTGS1 KLRD1 VSIG4 GZMM DUOX2 TAGAP KCNQ5 CD300LF ANKRD29 TMEM119 BIN2 EYA1 FERMT2 SHH HLA-DPB1 ASCL1 ACTN2 RASGRP2 CRTAC1 MFAP3L ITGAX PTHLH PACRG ADIPOQ RASGRP4 ABCA10 BLK IGSF6 DIRAS1 CD37 TIPE2 LYZ COMP CDHR1 CYTH4 KLK6 PPP1R12B FAM78A DCLK1 SNAP25 PDCD1 LIMS2 CHIT1 ADRA2A TESC SRGN JAM3 DHRS2 ADAMTS8 COL5A2 KCNMA1 ADAMTS19 SPINK7 FAIM2 MYLK C1QTNF1 FCER1G CD4 LGI2 CELF2 SCN1B PDGFRB FN1 FCGR1A CMKLR1 COL6A3 POSTN DDR2 ABCC9 KLK10 FOXC2 MOGAT2 PLA2G2D CD8A PSD CDH11 CD2 HMGA2 MFAP4 NRG1 TNFAIP6 SELPLG VCAM1 CCL19 AOX1 MUC5B EPS8L3 GZMA IL9R ROR1 UCHL1 SULF1 CHRDL2 CD3E KRTDAP PROM1 PPP1R1B ALDH1L2 NTRK3 KRT6C FOXH1 ACTC1 CHP2 IL2RB ATP8B4 ABCA4 PCP2 NEXN SERPINA5 XAGE2 C1QA FMNL1 DES CORO1A HDAC9 LILRB5 BNC1 SAA1 CD36 BHMT2 SEMA6A TFAP2B SYT11 ACAP1 NTS FILIP1 F13A1 MYO1G KBTBD12 NCKAP1L ICAM1 PPM1N S100A7A HPSE2 CSF2RA MS4A4A KLK7 SCGB3A1 CD38 CD22 AXL CYBRD1 SIGLEC9 GRM3 FMO2 CLDN9 PLEK KCNK3 ITK RYR2 TACR2 TNFRSF8 FCER2 PLXNA4 INSM1 CSDC2 SPEG MSRB3 SLC44A3 RBPMS2 MAP4K1 CCL2 ADAMTS15 ZFP42 CTSE PI16 SPRR1B CFL2 CD84 SPHK1 COL6A2 OGN DOK2 CRYAB PALLD NCAM2 HTRA1 SFRP2 IGF2BP1 HIF3A NLRP3 RBM24 COL5A1 OSCAR SLC19A3 SBSN NEFL NTN1 C7 PTPRN SIGLEC10 SCARA5 PSG5 PCSK1 CADM3 CLCA4 VSTM2L TNNC1 ADAMTS4 KRT1 SYNM MMP9 SASH3 MAFB GRIK5 XIRP1 PIK3R5 TMOD1 CMKLR2 C1QB COL6A1 MYL9 OLR1 FPR3 DCHS1 FABP4 ITGA5 SFRP4 THBS4 DNAJB5 SLAMF6 TGFBI ERN2 HS6ST3 DACT1 DCN HLA-DQA1 WIPF1 SNTG1 LCE3D CLDN3 AKT3 LRRC17 NCAM1 CD177 HS3ST3A1 GPR84 CORO6 MMP25 MUCL1 PLCD3 IYD RGS18 DLK1 FABP6 AKAP6 OVGP1 EBF1 CSF3R FOXJ1 TLL1 FMOD GAS7 SPARCL1 CHI3L2 DPYSL2 ACTG2 P4HA3 MEOX1 LOX FNDC1 TRPV2 MKX BIN1 AMTN ASB2 CD79B LRRC32 LBP TNFRSF9 NCF1 NUDT11 PIK3CG IGSF21 AOAH CLEC10A NEGR1 NOG ADH1C CASQ2 LUZP2 CTSG MS4A6A SOD3 PTGFR KRT6B GPIHBP1 SPRR2G HKDC1 RGS4 SLA RAB3IL1 IL32 TGFB3 LILRB2 LAG3 CD19 CCDC80 PLA2G5 KCNK13 SACS CHRM2 PTGDS ITM2A CR1 SPRR2E ZEB1 CSMD2 NNAT HSD17B2 TNFSF13B CST4 MS4A1 BGN CYP26B1 FBLN5 CPXM2 GYPC LMO3 IL27RA KCNH8 PRF1 SMOC2 CD70 ITGA7 HMGCS2 ITGA11 RRAD ADH1B LRRK2 AQP3 ANGPTL1 MYH11 CAV1 TGM2 FOLR2 HIC1 PIK3AP1 PTPRR OLFML3 ADD2 IKZF1 PLEKHG4B CSPG4 CHMP4C EPYC CNTNAP2 CD28 HLA-DQB1 SPINK4 TMPRSS11D KANK2 TKTL1 RNASE6 TOX3 COL16A1 CCL5 DOCK10 BTBD16 CCR5 APCDD1L RHOH CHRDL1 TPM1 MMRN1 HDC TNIP3 HSPB7 GABRP MXRA5 HK3 SLITRK6 SST GJA5 SPN RAMP1 EVI2B CLIC4 SIT1 SLC28A2 C3AR1 ZNF432 UGT1A1 ELFN2 PDCD1LG2 DGKI COL23A1 GLIPR1 CPVL PTGER3 DACT3 SPON2 PARVG TIMP2 MYOCD ITGB2 VNN1 IRF4 TPSD1 CXCL9 ADAMTS16 MAGEC2 CD79A RANBP3L CAPN9 S100A7 CYP4F22 BCL2A1 HSPB6 CCND2 CYBB IHH S100B SCG2 GPC6 TAGLN3 DOCK11 CTSK REEP1 ISLR2 EGR3 MAP1B KCNH2 COL8A2 OXGR1 TMEM163 DIO3 NKG7 KRT31 IL7R FSTL4 DPT SIGLEC5 GKN1 SLC14A1 CCL18 SRPX FKBP5 ASB5 TGFB1I1 SLIT2 CPA3 MXRA8 ADAMTS12 NELL1 DACH2 LY96 FLNA RCSD1 PTPN7 CCNA1 GLP2R GLIS1 CD53 ARSI COL4A4 C1R GLIPR2 CDA IL12RB2 GZMB AMZ1 LILRB3 STK32A SPI1 DIXDC1 TCEAL7 TBC1D10C SYT12 SPRR2A BEX1 LAT2 DOCK2 ZBED2 SH2D1A CYP1A1 MRGPRF KRT81 SIGLEC1 CCL21 STXBP6 POU2AF1 PCDH9 BDKRB1 SERPINB7 NAV3 DUOXA2 PODNL1 DUSP2 ONECUT2 LILRA6 LRRC25 TRIM36 CPA4 TCEAL2 LYVE1 DRD1 TFPI2 SFRP1 ADARB1 ZEB2 CLEC3A NKAIN2 SCARF2 FGL2 ACTA2 SCRG1 SERPINE2 SMAD6 FCRL5 MYO1F CCDC8 SLC2A4 AFF3 EBI3 MSC CACNA1C PTX3 PRRX1 RGS2 PHGR1 VPREB3 PODN PDZRN4 CRISPLD2 CSF1R FBXO32 CYTIP PTPN22 MUC16 EFEMP1 SSTR2 CXCL5 ATP1A2 ANXA6 EMILIN1 STK32B PLP1 MMP7 ZNF521 ELN TNC FCGR3B GAS1 ITGB3 TUBA3C SLC2A3 CXCL13 VMO1 MPEG1 SH3RF3 KRT13 LY86 REN PI3 MUC4 FAM107A STMN3 DSC1 SLCO2B1 RARRES2 CD72 LRFN5 DPYSL3 TMEM150B AIF1 GDPD2 ITGAM OMD RTN1 CYTL1 FAP JPH2 SGCA TPM2 PLIN1 TAGLN PKDCC MMEL1 LMOD1 CLEC4E CCL8 GNG2 MT2A STAP1 DOK7 SYNPO2 SPRR2F CNN1 EEF1A2 ZNF469 VIT PPP1R16B CSF1 KIF19 STAB1 STEAP4 BTK TOX KLK5 CD163 IGF1 HCST ATP8B2 MPP1 SPOCD1 HGF MYADM SPON1 SFTPB TSPAN7 ANXA10 ITLN1 NNMT MT1M RGMA GZMH HS3ST5 HAS1 OSMR MNDA KRT79 BACH2 F2RL2 CXCL11 SYNC KCNIP3 CRH COL15A1 PDE4B MEOX2 BCAS1 C5AR1 NEFM LST1 LRRC15 FAM174B ITGAL PM20D1 RBMS3 SAA2 CD33 KCNH6 NPR1 MARCO KRT75 CCL13 GZMK GPR183 CDH12 GNLY XPNPEP2 HS3ST3B1 SERPINA1 ICOS EVI2A LCP2 SLC16A1 C1S TNS1 ADAM33 MAMDC2 GPR65 FCGR2A SLC15A3 RSPO3 UGT2B15 PAPPA CALD1 IDO1 VTN S100P CD300A CLIP3 TYROBP LAIR1 REG4 ANPEP LAX1 DMD NFAM1 KCNE4 TBX4 KRT24 SLC47A2 TFF1 IRF8 GBP5 ALDH1L1 HAVCR2 PDPN TIPE3 OLFM1 CLDN6 CACNA1I SUSD5 ADAMTSL1 PRICKLE1 IL33R PLN CD6 WAS TLR10 SIRPA PYHIN1 DCBLD2 FGF7 FPR2 PDLIM3 THBS1 SCN7A WDFY4 IL10RA MSMB RASL12 SULF2 P2RY14 GREM1 PDE1A C16orf89 ZNF385D CD86 FPR1 GLT8D2 TMPRSS4 ISLR HLA-DMB FBP1 SNX20 GFPT2 CD14 SCGB1A1 SLAMF8 PLXNC1 FLNC NFATC1 FGFBP1 SLC16A2 CLEC4A FCN1 IL2RA MDGA1 VIM KCNB1 ADAM12 GPC3 ALPK2 PRELP EMP3 ADAMDEC1 SAMD13 C1QC SPIB KCNMB1 CD300E PRUNE2 KIAA1755 LAPTM5 GDA CDH2 NRP2 COL14A1 SAMSN1 CD52 FBN1 IGFL2 COLEC12 HLF KRT14 FCGR2B HP SLC7A7 BNC2 LRP1B CD27 LTF A2M RASA3 CLDN18 PDE4C BIRC3 FILIP1L CAPN6 ADH6 MFAP5 IL12RB1 SORCS2 GNAO1 P2RX1 MN1 FMO1 FHL1 CPB1 KCNH4 CTNND2 CREB5 DEGS2 DTNA CD48 IQGAP2 PRKG1 BHMT PGM5 LAMA1 CSF3 CCL3 LRFN2 MRC1 TGM1 TSPAN8 PCP4L1 TSHZ3 PIK3CD KRTAP5-9 DPEP1 GSTM1 MYBPH SCEL CXCL12 EPHB6 CILP COL10A1 UGT1A10 S100A5 CPEB1 ARHGAP9 COL2A1 ENPP1
Column: 41598_2022_26110_MOESM6_ESM.xls-Table_S3-Table_S3_DEGs_list_between_two_pyroptosis-related_subtypes
Caption: we identified a total of 953 pyroptosis-related DEGs using the R package “DESeq2” (Table **S3**)  Supplementary Information 6

Genes (57): NLRP3 NLRP2 CHMP4A CHMP4C NLRP9 HMGB1 IL6 ELANE IL1B CASP8 CASP9 CHMP6 CASP4 DHX9 CASP6 GSDME GZMB BAX BAK1 IL18 TP53 CYCS CHMP4B NLRP7 NLRC4 TP63 CASP1 GZMA NOD1 CHMP3 CHMP7 GPX4 GSDMD SCAF11 NLRP6 CASP3 AIM2 APIP GSDMA IRF1 PJVK IL1A PYCARD NLRP1 CHMP2A ZBP1 NAIP PLCG1 TNF GSDMB IRF2 GSDMC CHMP2B TIRAP CASP5 NOD2 PRKACA
Column: 41598_2022_26110_MOESM4_ESM.xls-Table_S1-Unnamed_1
Caption: obtained from REACTOME database (https://reactome.org/), Gene Ontology (GO) database (http://geneontology.org), and published articles23 (Table **S1**)  Supplementary Information 4

Paper: PMC9744904
